Paper: PMC7759189
Gene lists read by software from the paper's tables and supplementary files (Rummagene). Names were converted to human gene symbols, whatever the organism studied; row order is not kept.

Column: turkjbio-44-449.nxml--Gene
Caption: List of common single nucleotide variations in both familiesOLFML2ASLC4A9COL4A1FAM155ANR3C1TRPC7ASTN2TRAF1LINC00693MYO16COL4A2FSTL4FGF1ARHGAP26HTR4ADRB2COL27A1BRINP1PHF19CNTRLMVB12BUSP20LOC101929331LINC00992LOC100996485LOC101926941LOC100288866LHFPL3LHFPL3 - AS2
Genes (22): NALF1, FSTL4, ASTN2, PHF19, HTR4, TRPC7, USP20, TRAF1, COL4A2, MVB12B, OLFML2A, SLC4A9, FGF1, COL27A1, MYO16, COL4A1, LHFPL3, NR3C1, BRINP1, ADRB2, CNTRL, ARHGAP26
